Paper: PMC10119522
Gene lists read by software from the paper's tables and supplementary files (Rummagene). Names were converted to human gene symbols, whatever the organism studied; row order is not kept.

Column: 10875_2023_Article_1472.nxml--Gene_abbreviation
Caption: A list of genes known to cause multi-organ autoimmunity/autoinflammation can be found in Table **2**  Candidate genes known to cause multi-organ autoimmunity or autoinflammationAIREADA2BACH2CD25/IL2-RACTLA4FOXP3ICOSLATLRBANFKB1NFKB2PIK3CDPIK3R1PRKCDRELASOCS1STAT1-GOFSTAT3-GOFTNFRSF13BTPP2
Genes (17): ADA2 AIRE BACH2 CTLA4 FOXP3 ICOS LAT LRBA NFKB1 NFKB2 PIK3CD PIK3R1 PRKCD RELA SOCS1 TNFRSF13B TPP2
